Gene lists read by software from the paper's tables and supplementary files (Rummagene). Names were converted to human gene symbols, whatever the organism studied; row order is not kept.

Genes (6): IL10, IL13, IL2, IL4, IL5, IL6
Column: srep29058.nxml--Unnamed_0
Caption: compared to the levels in the patients with lower MANF concentration (n = 39, **Table 4**)  Average (±SD) concentrations of circulating cytokines in 1–9-year-old T1D patients with extremely high (>13.5 ng/ml) and lower (≤13.5 ng/ml) MANF concentrationsIL-1βIL-2IL-4IL-5IL-6IL-10IL-12IL-13INF-γTNF-α

Paper: PMC4928177
